Source: Rummagene, which extracts columns of genes from supplementary tables. Genes are given as human symbols even where the study used another organism, and not in the table's order.

Genes (17): AARS1, CARS1, DARS1, EPRS1, HARS1, IARS1, KARS1, LARS1, MARS1, NARS1, QARS1, RARS1, SARS1, TARS1, VARS1, WARS1, YARS1
Column: IUB-77-0.nxml-TABLE_1-Cytoplasmic_gene; IUB-77-0.nxml-TABLE_2-Gene

Genes (18): AARS2, CARS2, DARS2, EARS2, FARS2, HARS2, IARS2, KARS1, LARS2, MARS2, NARS2, PARS2, RARS2, SARS2, TARS2, VARS2, WARS2, YARS2
Column: IUB-77-0.nxml-TABLE_1-Mitochondrial_gene

Paper: PMC11611227
